Source: Rummagene, which extracts columns of genes from supplementary tables. Genes are given as human symbols even where the study used another organism, and not in the table's order.

Genes (988): DOK3, NAA50, BCAP31, SETX, TARDBP, FUT8, TMX4, NSMCE3, IQGAP1, DAZAP1, SINHCAF, SRSF11, RAB29, EIF2S1, R3HDM4, NICOL1, ANXA6, PIAS1, TRAF5, SQSTM1, SLC16A3, ARHGDIA, EIF1AX, ADGRE5, NFKBIE, MAX, PSPC1, PDE4B, ACTR2, TFEB, LYPLA2, RSRC1, CYTIP, TFAM, NRBP1, TNFRSF13B, MIDN, EIF4A3, SRSF6, HLA-DQB1, PNRC2, JUN, BCL2A1, IFNGR2, ZMYM2, EIF2AK2, UBALD2, TSC22D3, ANKRD28, ZBTB7A, OFD1, AKNA, STK17A, DNAJB2, CD46, SRSF5, CLK1, COMMD2, CCAR1, BDP1, RNMT, EGLN2, FLNA, CIITA, MT-ATP6, ERICH1, C1orf52, GADD45B, ARMCX3, HEXB, BHLHE41, PIP4K2A, NCOA3, COPA, PRKAR1A, POU2F2, SMAP2, MYL12B, ARID1A, HLA-F, COPB1, HNRNPA2B1, PCF11, TMEM87A, RNF139, BSDC1, AP1S2, DENND3, PRNP, UBE2N, DOCK8, NFKB1, UBQLN1, DNM2, SERPINB6, SPTAN1, GLTP, UBE2L6, HLA-DQA1, ELK4, HNRNPAB, TUBB4B, LMNA, M6PR, MSN, TXN, NRBF2, CCDC174, STK17B, SENP6, LPIN1, MRPS6, BCL7B, CD40, STK4, TMC6, AKIRIN2, IRF1, STK16, C1GALT1, RFX5, FCHSD2, PPP1R11, CHD1, XPA, ACAP1, DDX5, RASSF7, NT5E, SAFB2, CPNE5, CXCR5, INSIG1, MCL1, MKNK2, BET1, RAB7A, CDC42SE2, ZNF638, ATP6V0E1, SLC75A1, RHOG, HOPX, ARFGAP2, ACBD6, RTCB, SON, PRDM2, MAP3K8, S100A4, EFHD2, RASSF3, SYNGR2, PPP4R3A, FAM174C, USP34, POLR1H, IST1, DCP2, SAMSN1, SNX8, WSB1, NABP1, HLA-DRA, RBBP6, SF3B1, MS4A1, EVI2B, SAT1, BTG2, AKAP9, SESN3, MLX, TMBIM1, SUN2, SP110, KDM5A, METTL21A, TAPBP, TSEN34, SELENOK, DDX3Y, BECN1, PLEK, ELK3, CYCS, PCMT1, REX1BD, POLR2H, IKZF3, PRPF38B, RELA, TAGAP, PPT1, TSPYL2, DCUN1D5, PTPN1, IER5, MAP4K1, CAST, TRIM22, GNAI2, TMEM242, ANKRD12, ARHGEF2, CD58, BTG3, TMEM107, STX4, YDJC, CD86, RTN4, SSH2, PNRC1, FXR1, RSBN1, VIM, CTSH, PHF1, CDK5RAP3, TEX264, PLP2, ZC3H7A, CNOT2, IRF2BP2, CWF19L2, EMC3, UPF3B, NME3, CCR7, MRPL44, SRRM2, PPP1R15B, NUDCD2, EPC1, NR3C1, DHX9, BAG6, HCST, COQ7, COX17, RASGRP3, MRPL42, NEU1, METTL8, EIF1, ZNF207, PPP1R15A, HLA-DRB5, NCF4, PRPF40A, TNIP1, DUSP4, PYCARD, TNIP2, SRSF3, ISG20L2, REL, YPEL5, UHMK1, PLSCR1, TRIM44, RHBDD2, LSM1, ELF1, ABCE1, ZFP36L1, RAP1A, PIKFYVE, PPP4R2, CD74, PMAIP1, ANKLE2, LRIF1, ARL6IP5, BTG1, CD70, ELOVL1, MRPL32, SF3A3, PTP4A1, ATAD1, CD82, EIF4E, ZFP36, RALA, MARCKS, RBMX, ZDHHC24, CD24, BRIX1, BCLAF1, NFKBID, PARP14, TCF7, BIRC2, IFI30, RECQL, MAPRE1, ARL14EP, COX16, ANKRD37, PIGT, CCDC50, TMED4, DDAH2, RGCC, DNAJB1, NSL1, ILF3, CASP8, ARID5B, SIGLEC10, ELP2, PIK3IP1, ESF1, PARVB, IFRD1, ANKRD44, USP16, PPP2R2A, MIDEAS, VOPP1, CCDC59, B2M, RABGGTB, GPR65, TMEM154, EMC7, XAF1, USP12, TIPRL, RNF19A, IDS, WAPL, PCNP, PARP10, ELOVL5, CHLSN, DEF6, BUD31, SUPT5H, TAP1, KDM2B, LRCH4, DOCK10, LY96, ARRDC1, DNAJA2, RAB31, SLC25A37, TUBA1A, GTF2B, TPP1, TCF4, PAFAH1B1, PAG1, INO80E, FGD2, RAP2C, ELOC, GNG2, ANXA2, KDM2A, NFKBIZ, CTSZ, ADSS2, SEMA4D, PTBP3, NUP210, TBPL1, SMAGP, NOP58, BIRC3, RANBP1, CCDC107, ARRDC3, MPDU1, DCAF13, NFYC, RIOK3, TCP1, MEF2A, ING3, IL27RA, INPP5D, CD27, CMTM7, KLHL24, RBM8A, PDCD4, EMC6, DNAJB6, TUBA1B, ELF2, PBXIP1, BRD2, KLC1, AMD1, DUSP11, POLR2K, CFLAR, ARHGAP45, CHD2, TRABD, RUNX3, SOD2, PARP15, TMUB2, MAGOH, CNPY3, MT-ATP8, MT-CO2, CIAO1, MYL12A, AFTPH, IFITM2, LYPLAL1, LHPP, C12orf57, CD47, ARID1B, RNF10, CD44, PPP1R18, FOS, MX2, SEMA7A, UBB, TEX9, POLK, PFDN6, GAPT, TRIR, MYADM, ATG12, RESF1, NAXE, DEGS1, NFE2L2, FNBP1, TAF9, AKIRIN1, SWAP70, PELI1, SREK1, SRSF1, GLIPR1, GPR183, RELB, HTRA2, TOMM5, ITSN2, CDC42, UPF2, THEMIS2, PIGC, PPP3CC, TLR10, GPR108, CHMP1B, CLIC1, TMEM14A, TNFRSF1B, EMP3, SYS1, RAB1B, CTSA, NXT1, VPS4B, ZC3H12A, NSMCE4A, ZYX, DYNLT1, SMG1, KCNN4, MICAL3, FUS, SPOP, PTBP1, KMT2C, FAM107B, SCAMP2, TGOLN2, SLC25A38, MOB3A, LY86, EHD1, NIPBL, H3-3B, PPP3CA, CMTM6, WTAP, NIN, BLOC1S4, HERPUD2, LMO4, LRRFIP1, ZNF644, UBC, ZNF148, SASH3, SBDS, CCT4, CCDC88C, PIM3, CEBPB, CAPG, RAB5A, CTNNB1, PAN3, ZNG1E, CNOT1, WDR74, ABCF1, HSH2D, PWP1, FGFR1OP2, ZNF292, RILPL2, MPHOSPH8, ACO2, TOMM40, KANSL1, SMARCA5, DDX21, CNPPD1, MT-CO1, MBP, TMUB1, RBM23, BLK, PRELID3B, PPA2, PDCD6IP, LITAF, LENG1, ARL4A, UVRAG, TCIRG1, MYO9B, HNRNPA0, LDLRAD4, PLEKHJ1, CSNK1D, VPS13C, CWC25, SF1, RAB3GAP1, ZNF331, MT-ND4L, CD55, ZNF622, SLC38A10, NR1H2, SOCS3, DDIT4, PEA15, TNF, GSDMD, SND1, NAAA, ERAP2, WNK1, GNAI3, RSRP1, AP2B1, ORMDL2, CYSLTR1, NT5C, MYO1F, DHPS, ODF2L, PHF3, MORF4L1, FXYD5, FOSB, TLE4, EMC4, SERINC3, MTSS1, SHFL, CD69, ODC1, CLDND1, ZNF267, JAK1, ZEB2, EIF5, PPP6R1, TYMP, EIF4A1, SMU1, HDAC9, USP3, HLA-DQA2, ST3GAL1, PHKB, CAPN2, KRAS, SELENOT, NFKBIB, CHST11, NFKBIA, VASP, WIPF1, DNAJC9, PRKCD, ZC3HAV1, RHOF, HAGH, TCOF1, NEK6, TOB1, SS18, TTC17, BFAR, HLA-C, GLUD1, AIM2, TAX1BP1, ZBTB10, LAT2, RHOB, RNH1, TP53INP1, RELT, CD99, MIIP, EIF4A2, TRAF4, COPS2, TMEM243, HBP1, ARL2, CRIP1, THUMPD1, COCH, MYLIP, UBE3A, FAM177A1, HNRNPUL1, UFC1, ZNF394, LPCAT1, TAF1D, NIFK, CHORDC1, PKIG, FNIP1, CRTAP, EGR1, SSPN, GLS, VPS37B, DUSP2, TMC8, DCTD, NUCB1, PIK3AP1, CDC42SE1, COBLL1, ARFRP1, RNF138, SCAMP3, IFI44L, CRLF3, UBA6, TLE3, GM2A, COX11, JUNB, FMNL1, GTPBP4, TNFRSF13C, RPF1, SCIMP, CYP20A1, LUC7L2, BANK1, RPL22L1, GSTK1, CYTH1, SFPQ, ALG13, CORO1B, PRRC2C, UBA3, RBM3, FAM53C, NUDT4, JMJD1C, ST8SIA4, SMARCA2, SYNCRIP, RBM7, BCL2, CXCR4, CEBPZOS, RAB8B, ITGB1, IP6K2, INTS6, ITGA4, JUND, PAFAH1B2, RASSF1, GABPB1, MEPCE, ZFAND5, MLLT6, FABP5, UBA7, ARID5A, STMP1, SAT2, JPT1, HSPA8, ERCC1, TGFB1, YWHAZ, PPP1R2, COQ10B, TES, CHD4, PAX5, PARP9, G3BP1, DUSP1, UBA1, PPP4R3B, MAT2A, TP53I13, ATP1B3, CHTOP, DNAJA1, FADS3, EML4, TANK, IRF7, CYTH4, STX5, ACTN4, PSMA6, TAF3, RAB10, MGST3, ITGB7, CYLD, CAMTA1, RSRC2, PRKACB, KLHL6, RIPOR2, S100A10, HSP90AA1, ANXA7, BZW1, DNAAF2, SRSF2, MYCBP2, WBP11, MIER1, HNRNPDL, PHF20, ZBTB38, USP15, RNASET2, ATP2B1, SERTAD1, RBM39, CD19, PAXX, AHNAK, SF3A1, CLASRP, PPP1R10, ANKRD10, HLA-DPA1, STX12, PPP2CA, RABGAP1L, UNC119, VTI1B, EIF1B, HTATIP2, ID2, ATP5F1B, TMEM101, SDCCAG8, RHBDF2, TMEM50B, RNF166, MRPL50, NR4A2, DAZAP2, SH3YL1, ID3, ATP1A1, GSPT1, GRINA, IRF9, POLR1F, SLC2A3, VPS29, C19orf25, TNFAIP3, SERPINB9, CIMAP1B, ARHGAP24, GPBP1, HNRNPU, TAF7, ATG101, MYC, MECP2, CCNL2, MICU2, HPCAL1, OSER1, IFITM1, STAT1, CHMP5, DHX36, LASP1, CDKN1A, ASH1L, CSRNP1, SAFB, UBE2S, MGAT4A, CEBPZ, HSP90AB1, RCN2, CHD7, HSPA9, G3BP2, RNGTT, POLR2A, TM2D3, ELMO1, CDC42EP3, CREB1, COQ4, SELENOM, PNPLA2, USP48, HLA-E, PPP2R1A, FAM133B, KLF6, ATF7IP2, ZBTB35, IDI1, ATF7IP, KYNU, BCAS4, NECAP2, SLC38A2, TRA2A, VCP, NUCLEOLIN, CLECL1, KMT2E, BAZ1A, VMA21, SELENOW, ATF4, ARL6IP6, SCPEP1, ADAM8, DNAJB14, EGR2, TAGLN2, PHTF2, CPSF6, CDC37, CCNL1, ADAM28, TNRC6B, SDCBP, TOB2, JKAMP, ZFP36L2, STAT6, NMT1, TRA2B, TOR3A, DMXL1, SLC66A3, GTF2E2, NAPSA, NFKB2, KDM6B, C6orf62, DNAJC2, AREG, DNTTIP2, EPSTI1, ASXL1, SOCS1, NAMPT, CLK3, CYBC1, IER2, PPP2R3C, RAB11FIP1, TMEM170A, EZR, MRPL47, LENG8, NCR3, HNRNPH1, VDAC3, ABHD3, CYBB, DHRS7, IRF8, RGS1, BEX2, ZFAND6, HLA-A, ASAH1, COA6, KLF2, RBM25, SRGN, ATP5F1C, TUBA4A, SKIL, ENTPD1, YME1L1, CNOT8, MAPK1IP1L, NDUFAF4, FNBP4, SERINC1, ETNK1, NR4A1, TAF11, SECISBP2, SVIP, SPPL2A, USP1, PPP2R5E, STAT3, DESI1, GGNBP2, BCAS2, MT-ND6, PRCC, ATF3, VPS4A, HSF1, FYRD1, VMP1, KLF10, CKS2, UNC50, RNF149, UBE2D3, ZBTB20, HNRNPL, MT-ND5, OTUD1, CREBRF, HLA-DRB1, RGS19, EVI2A, MVP, CD83, EEIG1, LY9, DENND4A, ACTB, CREM, YWHAQ, TINF2, CCNH, SRSF7, DDX3X, GOLGA7, CCDC88B, CERS2, AATF, DR1, DDIT3, CYRIA
Column: mmc2.xlsx-Suppl_TableS15_Bcells_pos_degen-V10

Genes (731): TFEB, PSMG4, LY6E, AMFR, RPS29, RPL9, TRAF3, RPS6, ZFAND2B, DYNC1H1, USP22, EEA1, POLM, CCDC186, LRRFIP1, PTP4A2, CHMP4B, ABHD14B, PNKD, RPS12, PRKCSH, MAP4K2, ATG16L2, AGPAT2, TMEM203, RPL7A, BRD4, FCRL3, SVIP, CDK14, CTDSP1, TLE5, RHBDF2, ARL4D, TMUB1, GNG7, MT-CYB, TRIR, RPL26, ABHD17A, MNDA, TBC1D9, FCRL5, RPL11, MT-ND4L, ADK, RPL31, ST3GAL1, VAMP2, S100A10, YWHAH, TCF7, CLN8, C18orf32, IFRD1, NR1H2, RPS15A, RPL22, MYO9B, CTNNB1, MAP3K2, RPL32, ARHGAP4, YPEL3, IREB2, NTAN1, MAP3K8, DUSP22, CYRIA, F8A1, SVBP, ATF7IP2, ABTB1, WDR11, ARRDC3, RPL5, RPS2, CCDC107, LRBA, MYO1G, FUOM, DDX39B, APH1A, DGCR6L, KLF10, ANKRD49, OSER1, C11orf24, S100A9, UBXN6, EBF1, TGOLN2, GEMIN7, ZNF146, TOB2, ZBTB7A, STK10, HP1BP3, TSTD1, LRP10, UBL7, ATP5MK, SSBP4, ELF2, MCRS1, PLEK, CAPN2, CDKN1B, TUBB6, HPS1, TSPAN3, PCDH9, KLHL36, PTP4A1, MTSS1, RPS27, HCK, CHMP3, RPS26, PRNP, EEF1D, PITHD1, UHMK1, ASB8, RB1, WDR45B, UCKL1, HSPA4, LENG8, THEMIS2, NDUFAF8, PRELID3B, HERC1, SLC66A3, PPDPF, MAF1, RPL34, RPS16, HDAC5, GPX4, C9orf78, STK24, RPL41, CRTAP, NAAA, LYST, XPA, BCL7B, KDM4B, RPL8, RIPK2, OPN3, U2AF1L4, EIF3K, CELF1, GLTP, TMT1A, RPLP2, LYRM4, RPSA, EIF4A1, RIOK3, ADAM10, POLE4, RNF139, MT-ND6, MT-ND2, RNASEH2B, CHLSN, RSRC1, DALRD3, FGR, ARL5A, NACA, GLG1, SMCHD1, BNIP2, LGALS1, CELF2, ARRDC2, DDX6, SRRM2, PJA2, STMP1, RPL13A, PPP1R2, MAPKAP1, PTPN18, FXYD1, RPL7, ZNF394, RIPOR2, EEF1G, DOCK10, LRRK2, ODC1, PHTF2, RPS14, ERP29, RPL39, CFAP410, VPS37B, EPN1, PCGF5, PAX5, XTBD1, SNX9, LBH, COMMD6, EXOSC6, DDAH2, CYLD, HNRNPA1L2, SIDT2, IKZF3, CIAO2A, TBC1D9B, DPH5, RERE, RPL18A, R3HDM4, MAP2K7, CHPT1, ITGB2, RPL19, TPT1, BAZ2A, PLAAT4, SLC25A37, GABARAP, TIPIN, RPL18, UBA52, RILPL2, COPA, AP3S1, CAST, ATP5PO, PHF1, DGKD, RPS17, TLK1, NRROS, C1orf56, ZEB2, RPL10A, NAGK, RIN3, USP3, KMT2E, RBM23, RPL23, S100A4, SRPK2, ALKBH5, SMIM12, MT-ND5, DDB2, WAC, ASAH1, NICOL1, BLOC1S1, RPS11, FCRL2, CDKN2D, RPS3, OSBPL8, SOD2, ATP5F1A, POLR3GL, IL10RA, TRIM56, WASF2, MICAL1, PCIF1, SMC6, PYM1, USP6NL, CALM1, RHOC, BBLN, PRKX, MKNK2, ADGRE5, C22orf39, SMAD2, DDA1, EMD, ZDHHC4, GOLPH3, PNPLA2, SURF1, PABPC4, ISCA1, FLOT2, ITGB1, SMARCD1, CLIP1, LYZ, HDAC9, DMXL1, KDM6B, ANXA2, TNIP2, KLF3, LAMTOR4, KIAA0040, RPS20, PHKB, RPS23, CXXC5, PABPC1, TAGLN2, CCZ1, SNN, ATP5F1E, HLA-DPB1, PCM1, ST3GAL5, ZNF33A, RALGPS2, VPS51, WDR82, UBR4, PNOC, NCOA7, OGA, PFKL, GTPBP6, NUP160, TCF3, S100A8, LONP2, OTUD5, RPS6KB2, RPL10, CNOT1, ANAPC5, PPP1R9B, MT-ND4, SLAMF6, PACS1, TZMP1, ZFR, LILRB1, VPS13C, CD84, NLRC5, GTPBP1, PSMD9, RPS7, GTF3A, MPST, TOMM22, CTDSP2, DAPP1, ARL2, GRK6, PTPN2, RNF126, CSGALNACT1, NBEAL1, SH3BGRL3, BTG2, IFI30, CYP20A1, POLR2J, CDC42SE2, SLC25A1, OSBPL10, RO60, MTPN, GNAI2, PTPN22, NBPF14, ACAT1, UPF3A, MKRN1, JUNB, MAGEF1, NSA2, RNF135, SLC44A2, EAPP, DENND4A, ZDHHC21, POLR1F, SIDT1, PPP1R14A, ANXA4, RPS21, LITAF, ZNF90, COCH, TNIP1, EEF1B2, MACROD2, ANKRD12, HINT1, FAM13B, CAMK1D, ZFC3H1, MT-CO3, HECTD1, CTBP1, RPS18, P2RX5, STMN3, SEMA4B, RPL17, GPATCH8, KDM2B, RBM38, ASXL1, NXT1, RPL27A, PAFAH1B2, TNFRSF1B, RNMT, CHP1, MT-CO1, ADD1, FMNL1, RAB4A, UBL3, ITGB7, JADE2, PGLS, OPTN, SERTAD1, GPR183, PIP4P1, SSPN, EIF2S3, BCL7C, UQCRHL, NHSL2, SSU72, SNX22, SYK, MT-ND3, CDC42SE1, FCGR2B, FLNA, SPIB, MCUB, CAMLG, CAPNS1, EEF2, CORO7, SLC2A6, IFT57, RPL27, SNX3, EFHD2, RPS25, GUCD1, CYTH4, MRPL53, SENP6, ZNF331, ERGIC1, EIF3F, CHD1, UBXN1, COX19, AKT2, ZBTB20, SUMO3, CIB1, SMAP2, RASSF1, KMT2C, RELB, RBM33, ARID3A, KIAA1143, WDFY2, TMEM138, RPL4, RPS10, CPNE5, GMFB, FOXP1, HIGD2A, RPL35, TOMM7, VOPP1, SBDS, SPINT2, RPL3, GSAP, ISCU, PRKCB, SCAF4, HNRNPL, SPG21, GLUD1, SPTAN1, RPL35A, S1PR4, RNASEK, RASGRP2, RBM3, ATP5ME, RPL30, RPL13, PFDN5, DOCK2, WDR13, IKZF1, IQSEC1, MIDN, RBM4, PRPF8, LRRC58, COTL1, RNPEPL1, EEF1A1, HNRNPA0, CTDNEP1, EVI2B, NOP53, CCDC50, ARHGAP25, IRF2BP2, ARHGAP17, PIKFYVE, PREX1, GLIPR2, RHOB, MYLIP, ADD3, NAP1L1, EIF3L, CNFN, PELI1, RPL36A, ARRB2, PPP3CA, RBBP6, NCBP2AS2, VTI1B, FGD3, SF1, EIF4EBP2, PDS5A, TERF1, RPS8, RALB, PABPN1, SELENOW, PWP1, LSP1, RPL23A, TSR3, IGFLR1, AHNAK, BORCS7, JAZF1, B4GALT1, FAU, NCOA3, CDC42, ZNF32, RPL37A, SLC25A6, SCIMP, MAP3K1, PYCARD, PDLIM1, RNF141, SMIM26, RPS3A, SLC43A2, RUBCN, RGS2, RPS13, BRI3, NUDT4, WDFY4, S100A6, LYPLAL1, RAB29, SMAGP, RPL14, UBE2E3, GNPTG, URI1, CRTC3, MOAP1, MEF2A, ADI1, KAT2A, USP34, GPCPD1, RPL38, TRIM38, SPG11, DMAC2L, ZC3HAV1, ATP1A1, UCP2, HEBP2, PLEKHO1, CD52, ARID1B, ARF6, CHMP1B, TKT, SETBP1, N4BP2L1, EPS15L1, AP1S2, PRRC2A, MPEG1, BACE2, KLHL24, CBX7, POLK, JUND, MAP4K1, UQCRFS1, FGD2, ST6GAL1, TLE1, CDK13, LAIR1, TES, SMG1, CLASRP, CHRAC1, CLECL1, PRDM2, C16orf54, FBXO25, COQ7, YBX1, NFKBIA, BLK, PLAC8, ING3, TCOF1, PKN1, RPS6KA5, NFKBID, DOP1B, NBDY, MYO1F, G3BP2, GPS2, ATP6V0C, ARL4A, CYTH1, FTL, MECP2, NACA2, CREBRF, COX4I1, SNX2, CCNG1, ZNF511, PPIA, MT-CO2, TTC19, NR4A1, RPS15, SFT2D2, RPS4X, SIGIRR, ATP5MC2, BACH2, ITGAE, SLC38A1, KYNU, MT-ATP6, YWHAZ, RPL29, RPL36, EIF4B, WIPI2, ZBTB32, EMP3, CORO1B, NME4, CRIP1, ANKRD13A, PCSK7, TTC39C, PCBP2, UQCRB, UBALD2, COX16, VPS4A, FYRD1, RPL6, RPS24, SREBF2, ARHGAP45, RPL37, MT-ND1, IFNGR2, RPS27A, CCND3, HSD17B11, PPP3CC, GRN, CD72, HES1, RPS28, NR4A2, ATP2B1, PLIN2, PRMT9, LHPP, TOMM5, MARCKS, PRR13, RPL12, BIRC6, GABARAPL2, TBCB, PTPMT1, PLP2, RACK1, CAMK2D, CMPK1, NME2, EPS15, MEAF6, PRMT2
Column: mmc2.xlsx-Suppl_TableS15_Bcells_pos_degen-V12

Genes (903): ZBTB35, MT1F, SURF2, ZBTB38, JAKMIP1, PLEKHJ1, ARL6IP6, RPS3, GZMA, G3BP2, REEP5, TMEM109, EXOSC1, CHST11, RTCA, PRDM1, N4BP2L2, SLAMF7, PRF1, NBR1, CIB1, CHST12, PPP2R5A, SRSF2, ATG12, SIGIRR, SPATA13, KMT2E, MCRIP1, KANSL1, ASF1A, CCL5, KRTCAP2, PLAAT3, RANGRF, SH3KBP1, ACTN4, AMZ2, PSME1, DUSP4, STK4, KIF2A, APOBEC3G, PSMB9, MYL12B, TAGAP, LDLRAD4, DOCK8, CCDC186, RSRP1, TSEN54, PCIF1, CCL4, RAB1B, GTF3A, AATF, AKIRIN1, MAGOH, GIMAP2, OXNAD1, THYN1, DENND2D, TRAPPC4, BUD23, SIRT2, MLLT3, EOMES, RPS15A, UBAC2, METTL23, SECISBP2, SPG7, PPP2R5C, PRKCH, RAB27A, RESF1, POLR2K, SNRPD2, LPIN2, ISCA1, MOAP1, PRKAG1, CAND1, ROCK1, ARHGAP15, EPB41, GPR171, SYNE2, SURF4, GLOD4, CYTH4, ADGRE5, PARP10, C12orf57, COPS6, ANKRD49, SRRT, CHORDC1, STT3B, SH3BP1, SUPT20H, TRAF3IP3, TGIF1, IL32, DHX30, PATL2, ANKRD12, STK17A, CD69, ZNF148, LAT, SPTAN1, PPIE, MRPL43, SSR2, CD2, STOM, DNAJC19, PARP8, IFT25, ITM2C, MGAT4A, MARK3, MOB2, NELFCD, TSTD1, KAT6A, DGCR6L, CELF2, GPR108, IRF1, ARID4B, ZFAND2B, THAP7, SRSF7, ABHD17A, ARL2, ASCC2, NCK1, ZNF22, RNF125, SMARCA2, CDK11B, ARAP2, VPS4A, GCC2, SH2D1A, DHRS7, PTPN22, JUN, ATG2A, SNRNP40, PNRC2, TERF2IP, FIP1L1, OCIAD2, MLLT6, DNPEP, UBXN4, TMEM43, CWF19L2, CTCF, C19orf25, TINF2, RELA, MCRS1, ITGAL, ZNF644, GON4L, TMF1, SSBP4, FYRD1, OPTN, GGA2, APBB1IP, GRAMD1A, LCP2, PTPN7, NUP107, MACF1, CLEC2B, GPRIN3, PPP2R5E, TRPC4AP, GOLGA4, NIPBL, CDS2, TERF1, LAG3, URI1, NKTR, SELPLG, CLK1, GATA3, PPP1R12A, CXCR6, RNF113A, STMN3, MYL12A, CNOT4, SLA2, NLRC5, DDX24, MAPRE2, KRCC1, PHIP, PTPRC, IKBKG, GNG2, NDUFAF8, CCDC12, ZBTB20, HDAC1, APMAP, NAP1L4, TIAL1, BTN3A2, ARL2BP, RPL36AL, TAPBP, GABARAPL1, TRPV2, GRK6, RHOT2, NR4A2, ARHGAP9, UPF3A, TEX264, TNRC6B, SBDS, LMF2, RSBN1L, CHD3, DYNC1H1, CCNL2, ZNF800, PRMT2, AKAP13, GALM, TSEN15, ZNF24, MAP4, MRFAP1L1, APEH, MPPE1, ATP5IF1, SELENOF, C1GALT1, IQGAP2, ATP2A3, LY9, USP34, FNBP4, LSM8, BAZ1B, NSD1, TMEM50A, SF3B2, COQ4, SEPTIN9, TMUB1, WNK1, CYFIP2, MIB2, PPDPF, B4GALT3, AP3S1, GMPS, FKBP11, PHAX, CXCR4, ETS1, SYNE1, GFUS, SPN, LBH, RNF213, CTSW, IRAK4, IRF9, RAB9A, SMIM10L1, NLRP1, PREX1, RGCC, MESD, PDE3B, NHERF1, ING4, PCSK7, ARHGAP30, CDK13, COA5, LBR, TBCC, AP2B1, AHNAK, LUC7L2, KLRB1, TMEM50B, ZDHHC6, HLA-B, ITGB1BP1, NKG7, CYB561D2, MT-ND6, PITPNC1, PIK3R1, ITGA4, ELP2, GIMAP7, SERTAD1, HELZ, NOP58, PIGC, POLR3GL, RORA, STK16, SKAP1, MYO1F, DCUN1D5, OGA, NSD3, HNRNPLL, BIRC6, HCST, ASH1L, TBCD, IK, YARS1, SNRNP200, XPC, NUCB2, PITPNB, C1orf21, TRMT10C, BSDC1, CNOT2, ID2, TRIM56, PAXX, BCL7B, TIGIT, PPP1R2, REX1BD, PIP4K2A, FUS, STARD3, ESYT1, PPP1R10, PCM1, CDC25B, CD247, SLC75A1, ANKRD13D, ZC3HAV1, PPP4R3B, OGT, TSC22D3, GBP5, TGFBR2, MAP4K1, PDCD4, CEP57, SNRPN, PPID, VPS37B, CD99, MATK, ARIH2, CCDC107, MRPL10, BIN2, ZNF683, STUB1, AKAP9, CD96, CDC42SE2, TMEM14B, PSTPIP1, TBPL1, RASSF1, SFXN1, GRAP2, GGA1, TAF7, SAFB2, PMF1, RNF166, GYG1, SNRPA, MT-ATP8, SUPT3H, GSDMD, TMC8, PYHIN1, TTC19, CALM1, GOLGA7, TSC22D4, CCDC88C, PITHD1, ZNF276, GZMH, TRAF5, BCL7C, DDX5, COMMD8, BIN1, KDM2A, ZNF32, CLPP, CDK12, RSF1, WIPF1, CENPC, POLR2C, HLA-E, PILRB, CNOT6L, CYTIP, UBN1, USP47, CCL4L2, PYURF, B3GNT2, EXOC7, SCAMP2, ARGLU1, COQ10B, AKNA, ISG20L2, PDE4D, RIC8A, HLA-F, SUSD3, COMMD2, GORASP2, ZNF638, LRBA, SRI, CD84, CMTM3, ATXN2L, THEMIS, CD320, CCND3, SCML4, ADA, NOC2L, UBTF, DUSP2, LCMT1, RAP1B, RASSF7, SASH3, RNF167, ZNF428, MED15, GPATCH8, ARHGAP45, SP100, HDDC2, IRF3, GLG1, MRPL22, RAB29, ZC3H13, TMEM14A, ORMDL1, CFAP97, DDX6, CD6, ANTKMT, GIMAP6, KLC1, KLRD1, NAE1, EMD, CAMK4, PPP1R18, TTC39C, MT-ND4L, POLR1H, RUNX3, MTLN, BCL11B, TUBA4A, PIN1, DNAJB1, KLF6, CLK3, DNM2, SMARCC2, TAP1, COA1, TCF7, SS18L2, ATF6B, ABI3, CLEC2D, USP16, KCNAB2, UBL3, PDLIM2, SELENOW, DNAJB14, DUSP11, SF3A2, WDR54, EML4, IL2RB, BBX, APOBEC3C, ZBP1, SYTL3, NMRK1, CXCR3, KRT10, LYAR, RAC2, IKZF3, RNF19A, ABHD14B, MAGED2, NFATC2, SEMA4D, YWHAQ, OASL, PHF3, RGS14, LYST, BOLA3, IL7R, DNAJB6, IL2RG, PPP1R14B, TRNAU1AP, RBL2, UNC50, MCUB, SLC25A45, SLF1, RNF216, IFRD1, MED6, MED10, SMARCA5, ORMDL3, INTS6, HAGH, GIMAP1, BTG3, MRPS31, ERN1, RPS26, ARHGEF3, EMB, ETNK1, GOLGB1, ASNSD1, C1orf52, TMEM87A, DIAPH1, DYNLT3, CRTAM, B2M, ITGB7, CKLF, ZNF394, CCDC85B, RBM38, RSBN1, COPS9, TRMT112, NSMCE3, CPNE7, CDK11A, FNBP1, FGD3, VPS26B, PTPRA, CD3E, RASAL3, TMA7, HUWE1, ATXN1, FBXW2, CEBPZ, TNFAIP3, XRN1, MYLIP, ITGAE, ST3GAL1, ORAI1, TTC14, SOCS1, ARFRP1, GZMK, BUB3, RNF139, TMC6, GPI, IFNG, CD3G, HMOX2, PLAAT4, SHARPIN, MFNG, SRSF8, STK25, ZNF655, PPIH, ZCCHC17, PHF1, MEAF6, SLC20A1, NIBAN1, RABAC1, TSPAN14, PRKD2, OTUB1, GPBP1L1, ARHGAP25, PPP3CC, INPP4B, C16orf54, SLAMF6, KDM5A, SLC7A5, ABT1, BRIX1, CNN2, FYB1, MXD4, ZNHIT3, LPIN1, EPS15, SF3A1, ARFGAP2, FYN, IL12RB1, RNF115, ARID4A, IMP3, SLFN5, NIN, TRIR, NFKBIB, RNF4, SEPTIN1, RPA2, PFKP, MAT2B, ODF2L, IP6K2, THUMPD1, CD8B, ZFR, NMRAL1, IFITM1, C9orf78, NFATC3, C12orf75, SMG1, RGL4, CRYZL1, DNAJC1, P2RY8, LENG1, HOPX, NCBP2AS2, PTGER4, GUK1, PHYKPL, RASSF5, C15orf61, SETD5, CHD2, MRPS30, SDHA, EVL, PNKP, ANKRD44, BLOC1S4, MAZ, MIA3, CHIC2, AK3, PTMS, VPS36, CD8A, TMX4, ERAP2, ATF7IP, SLA, ANXA2R, ZMYM2, FGFR1OP2, DHX36, AOAH, NKAP, UNC13D, ARPC5L, FAM177A1, RGS1, ANXA6, TXNDC9, TC2N, ACAP1, HERPUD2, SPSB3, SIRT7, RICTOR, NDUFA5, METTL26, PRKACB, GYPC, TMEM170A, PRPF8, MAD1L1, UTRN, DEF6, COX11, RBCK1, IDH2, ATP6V0E2, PBDC1, CCSER2, GLS, STAT4, MT-ND5, CERS2, SMARCE1, TOB1, F2R, RBM4, NCOR1, PCED1B, REST, PPP6R1, CD5, SH2D2A, CHMP4A, KLF13, CLDND1, FBXW5, CST7, KMT2A, SAMD3, BDP1, BRD2, ABHD3, ZFP36L2, DRAP1, GPR65, RAB6A, MECP2, CCNH, RASA2, CDK2AP2, SLC38A1, PRRC2C, POLR2B, ALOX5AP, BTG1, MIER1, RHOF, TECR, CCDC66, CBLB, DGKZ, OFD1, TBC1D10C, CHI3L2, SIRPG, AAK1, GCHFR, ZFP36, CCND2, TRAT1, KLRG1, PRPF38B, VAMP2, CASP8, SRPRA, MRPL48, NAA50, INO80E, ZNF331, CD3D, HLA-C, POP5, NCOA7, CORO7, RO60, ALKBH5, BRWD1, CAPN2, EEIG1, LNPEP, MPHOSPH8, GALNT2, SEPTIN7, ZNF791, MBP, DENND1C, PCID2, MGAT2, DAXX, CD27, ZAP70, WDR82, THAP11, TAF3, CDKN1B, APOL3, PLEKHF1, TMED4, ATG5, MBNL1, ATP2B4, LEPROTL1, TPST2, PDCD1, CMC2, CCNDBP1, ITK, CDC26, MYH9, KDSR, JMJD6, RBM33, RASGRP1, EIF4A2, LCK, HLA-A, TSPYL2, ARL16, AIP, PDE7A, PRKX, RCN2, PRRC2B, ANKRD11, WDR33, ARL4C, DDB2, IDS, VRK3, GIMAP4, SUN2, SHISA5, SYTL1, XCL2, NUDT16L1, ARHGEF1, IKZF1, RHOH, SLC66A3, SVIP, TAPBPL, SLC25A26, CITED2, PRPF18, TSR2, IL10RA, EMC4, CMC1, SARAF, GNL1, CASP4, SON, JAK3, ATRX, GZMM, NGDN, MSI2, CD7, DERL2, EPC1, ATM, IL16, TOX4, STK10, SENP6, CIAO1, ITGA1, PRPS1, SHFL, XPA, TOR1A, BTN3A1, LSM14A, PAG1, KLHDC2, SYNRG, METTL5, PTPN4, SIT1, NUP210, SIPA1, ITM2A
Column: mmc3.xlsx-Suppl_TableS16_All_CD45__pos_de-V2

Genes (406): RPL34, TESPA1, IKZF1, TPT1, RASA3, SRSF5, FGD3, ZNF101, LDHB, SIRAL2, ATF7IP2, RPL38, GIMAP1, NACA, RCBTB2, RASGRP2, SBDS, CBX7, AAK1, RPS7, KLF3, RPS20, ZNF302, ANXA2R, RPL7A, NHSL2, TXK, EIF3D, EEIG1, PIK3IP1, RPS27, RPL28, RPS18, GPR155, HNRNPA1, RPL27, EIF3L, SELENOW, SCML4, RNF216, GIMAP2, MLLT3, SFI1, AQP3, EEF2, RPL23, RPL29, MPHOSPH8, RPL31, IL6ST, EBPL, ACTN1, ATM, RSL24D1, PDE7A, CD3E, RPL21, TMC8, SEPTIN9, PLK3, EIF4A2, PCSK7, SLC25A45, RACK1, ARHGAP15, ITK, NKTR, MZT2B, CDC25B, MFNG, GIMAP4, URI1, RPL7, ANKZF1, PEBP1, RPL36A, PPP1R2, ABHD14B, HINT1, OCIAD2, EEF1A1, THOC3, VPS51, PTGER2, EIF2A, RPL18, RPL13A, ELP2, LDLRAP1, PTPN4, NOSIP, MCUB, CCNG1, TMEM63A, CRLF3, NELL2, TOMM20, ZBTB25, KLF2, GRAP2, ATP1A1, DPH5, SLC2A4RG, SUSD3, RPS15, LONP2, ADTRP, COX11, THAP11, RPL3, DAP3, TMEM106B, ANKRD12, UBQLN2, RPS11, TNRC6B, MYC, CAMK4, JUNB, SH3YL1, CXCR4, ZNF32, RPL37, RPL27A, LY9, TTC39C, SPOCK2, EEF1G, THEM4, STMN3, CYP20A1, SUCLG2, RPS19, RPS17, RPL13, APBA2, SOCS3, UXT, TLE5, IGBP1, OXNAD1, UXS1, ZC3H8, SMIM26, CD69, CD40LG, SF1, RPS23, BCL2, GALT, PIM1, SATB1, RPL5, CHMP3, EIF3H, ICAM2, CITED2, DNAJC19, CD3G, BNIP3, BCL11B, MT-ND2, RPS3, RSBN1, SARAF, LAT, RPL17, GIMAP7, SERINC5, SORL1, P2RY8, TSPYL1, FLT3LG, RPL18A, NAE1, CCR7, PIM2, TNRC6C, TOB1, LEF1, EIF3E, PDE3B, PNISR, AP3M2, ARHGAP45, RPL23A, SEPTIN6, RPS27A, RPS12, POLR2J3, TSHZ2, RPS9, RPS15A, TTC19, PBXIP1, ZNF90, TCF7, SLFN5, FHIT, ABLIM1, CMPK1, USP10, CD5, CHD3, NSMCE3, EEF1B2, TRMT10C, TATDN1, RPLP0, C9orf78, RPS16, SNRPN, INPP4B, TNFRSF25, RPL10, CFAP97, RNF125, FOXP1, RIC3, MOAP1, FBL, EEF1D, DGKA, NCK2, FYB1, ECHDC2, RORA, S1PR4, RPS21, BLOC1S4, LYRM4, ATP5PD, RPL11, NMRK1, RPL8, ZC3HAV1, RPL9, RPS5, PABPC4, CFAP36, RPL10A, RGS14, NDFIP1, ARID5B, RPL15, TRAPPC6A, ATP5PO, RPL19, ZFAND1, RPL24, ZNF430, NBEAL1, CYLD, EPHX2, CRYZL1, RCAN3, TTC3, TIMM9, LCK, NACA2, RPS25, RPS3A, PRMT2, RPS10, MTERF4, VAMP2, CLEC2D, RPL35A, IMPDH2, KLHL36, PDCD7, SRSF8, BTG1, RPL22, TIPIN, RPS6, RPS29, ATP6V0E2, KIF2A, CRTC3, KLRB1, TMEM123, TSTD1, RPLP2, WHAMM, SFXN1, RPL26, EGLN2, NSD3, CDKN1B, ODF2L, FXYD5, TRABD2A, TNFAIP8, BSDC1, NMT2, RPL35, EPB41, LPAR6, RPL37A, MAL, RPS8, CWF19L2, SLC25A26, TZMP1, CDC42SE2, ZFP36L2, GCC2, ABHD14A, SELL, GATA3, TRAF3IP3, PRKCA, CHMP7, MPRIP, PSMG4, CD28, MGAT4A, ACAT1, HNRNPA1L2, ADD3, TOMM7, UBA52, RPL41, RSL1D1, RPL32, RPS13, GYPC, BTF3, CD48, IL6R, CRBN, SUPT3H, TRAT1, CCDC66, NAP1L1, COX7C, RPS2, RPS14, BIN1, ACAP1, EIF3F, NOP53, IL7R, NPM1, C16orf54, ANKRD49, TMEM243, RGL4, EIF4B, TC2N, CHURC1, RPL12, LEPROTL1, TRADD, GIMAP6, RPL30, FCMR, RPS28, LETMD1, MZT2A, TAF1D, NUCB2, BEX2, RPL14, IPCEF1, RPLP1, PIK3R1, SVIP, PABPC1, LTB, DYNLT3, PSIP1, C12orf57, GSTK1, RBL2, RPL39, COMMD6, CD6, RPS4Y1, RPL36, EIF2S3, SMDT1, RPSA, MYLIP, SELENOM, SEPTIN1, N4BP2L2, REX1BD, TXNIP, SUN2, PASK, RPL4, RPS4X, RPL6, ST13, NBDY, EXOSC6, NSA2, ETS1, GRAMD1A, UQCRB, RIPOR2, BEX3, PRDX2, PHF1
Column: mmc3.xlsx-Suppl_TableS16_All_CD45__pos_de-V4

Genes (525): BCL11B, STX16, NPM1, CRYBG1, RPL29, GLG1, UXS1, TACC3, GPR183, FLT3LG, MCUB, ADK, RNF44, CD5, STAT4, TSTD1, SATB1, TSPYL2, YME1L1, RPL4, EMB, CMTM7, EEF1A1, CHD2, TNFRSF25, TMEM243, MACF1, PHF14, MAX, TBC1D10C, IRF3, LY9, RSL1D1, RPS14, LBH, OGT, SEPTIN9, HINT1, THUMPD1, RPL6, THOC3, TRAT1, RASGRP1, MLLT3, CFAP36, CCR7, RPL28, ITK, BSDC1, CDC25B, ZBTB38, CCNG1, ARHGAP45, FXYD5, STK4, LEPROTL1, RPL7A, ATF7IP, PRDM1, RPL22, HNRNPLL, GIMAP4, ZC3HAV1, RPS25, INPP4B, NIFK, R3HDM4, TRADD, MESD, REX1BD, EEIG1, RPS26, SNRPN, RPS4X, SF1, DNAJB1, RPL41, ANXA1, CCSER2, THEM4, FUS, SYNE2, SRSF7, RPL13, SRSF8, RACK1, RNF216, NOP53, LRBA, OGA, PAG1, RPL30, CRBN, ATP1A1, ELP2, FGD3, INTS6, ODF2L, CDC42SE2, RPS3, EEF1D, S1PR4, ANKRD49, ZNF101, RPL10, CIB1, IPCEF1, SIT1, RCAN3, GIMAP7, SERINC5, ZMYM2, MPHOSPH8, RPL34, SFXN1, CLEC2D, RPS15A, DNAJC19, PEBP1, S1PR1, SMARCC2, LPIN2, ZBTB25, SPOCK2, PRDX2, RPL18, SVIP, RPS18, NSD3, MT-ATP6, TTC39C, JAK3, NSMCE3, TATDN1, CNOT4, TNRC6B, DYNLT3, RPL14, GIMAP6, IRAK4, RPL39, SEPTIN6, NKAP, PIK3IP1, JUN, SMCHD1, MBP, FAU, ATP6V0E2, WDR74, CDKN1B, ERAP2, LDHB, ABHD14B, NOP58, EIF3E, TRMT10C, SURF2, SENP6, NBDY, CNBP, MLLT6, RORA, RPS5, SPG7, PTPRC, EBAG9, N4BP2L2, RPL32, STK38, ARHGEF1, ARL2BP, NLRP1, PCED1B, SUCLG2, CD69, RBM33, DDX50, RPS8, ATP5PD, FCMR, NCK1, ARID5A, ERGIC2, TSEN54, SORL1, KMT2A, PDCD4, IL27RA, TMEM123, GPR171, PIK3R1, MT-ND4L, ESF1, ADD3, ARID5B, PLAAT4, CXCR4, ALG13, SPTAN1, RGCC, UBAC2, RHOT2, MAL, EMD, AQP3, RASA3, GDI1, SF3A2, KAT6A, PHF1, ARRDC2, SRSF1, OCIAD2, RPL19, TRAPPC6A, FKBP11, SUPT20H, IL6ST, USP3, MFNG, GRAP2, RPS6, PTGER2, CD3G, TMC8, GPRIN3, TPT1, MALSU1, STMN3, NLRC5, RPS13, RPS23, SH3YL1, SP140L, GYPC, RPL36AL, BIRC3, RPL8, GIMAP2, TMEM50B, FYRD1, PDE7A, YDJC, CHD3, LAT, RPS21, RPL36, METTL23, CD3E, ATP6V0C, TAF1D, RPL18A, PDE4B, TAGAP, ASF1A, XPA, ABLIM1, NABP1, PDE3B, WDR54, RSRP1, EIF4B, EVL, DDIT4, PLP2, TNFAIP3, BEX2, MRPL24, DARS1, IL7R, SECISBP2, PAXX, ZAP70, EPC1, FOS, PCM1, CD28, CD3D, TLK1, TESPA1, PTGER4, ZBTB20, ORMDL1, RGS14, ZNF292, NR3C1, RNF125, BCL2, MT-ND6, PHF3, NECAP2, IKZF1, ZFP36L2, MRFAP1L1, PLK3, NKTR, OXNAD1, RPL5, ASH1L, TMED4, DDX18, PASK, RNF113A, DGKA, HAX1, KRAS, IL16, ATP5MC2, RPL11, NACA, AAK1, SLC25A45, SLC25A26, C16orf54, CCNL2, MT-CYB, PARP8, RASSF7, IDS, PPP1R2, SBDS, RPS7, CNN2, MPRIP, CD40LG, NOSIP, EPB41, GCC2, COMMD6, PSIP1, CYLD, PIGC, SYNRG, PRKX, IFITM1, RPS28, YIPF5, KLF6, TOB1, MYC, SARAF, RNF138, TSHZ2, GON4L, CHMP7, LONP2, EIF4A2, ARHGAP15, CEP57, LEF1, RPL12, RTRAF, KLF2, FYB1, SELENOW, CASP8, PNRC2, RPL9, UBQLN2, SPSB3, P2RY8, RESF1, TCF7, BEX4, SRSF11, LTB, SLC2A3, PBXIP1, ZNF800, RIPOR2, SEPTIN1, KLHDC2, RPS27A, FAM177A1, CYTIP, XPC, GIMAP1, ASNSD1, POLR1H, CFAP97, RSBN1, SOCS3, SCML4, CNOT6L, OFD1, STARD3, HMOX2, CRLF3, C15orf61, MYH9, DEF6, CD6, TAF3, PIM1, ABCE1, RPLP2, LENG1, ITGA4, ARAP2, C12orf57, TRABD, SOCS1, METTL26, AP3M2, JUNB, CRTC3, DENND2D, PPP2R5C, PRRC2B, EEF2, TRAF1, RIC3, DNAJB9, GSTK1, FNBP4, USP10, ATM, MT-ATP8, MTLN, CYTH1, CCDC66, TXNIP, STING1, RPL24, SELL, SNRPD2, TLE5, PITHD1, RPL35A, FOXP1, NUP210, RPS19, RBL2, ACAP1, ZFAND1, MGAT4A, SMDT1, RPLP0, TECR, SMIM26, FKBP5, BTG2, BUD23, CCDC107, SMG1, RGL4, NAE1, LETMD1, SERTAD1, EML4, PRPF8, ANXA2R, RHOH, ST3GAL1, RPLP1, PSMG4, CCNH, ARHGEF3, RPAIN, NME2, SUSD3, NMRK1, DGCR6L, OXLD1, DDX24, STAT3, LDLRAP1, TTC3, MED15, RPS4Y1, CORO1B, NDFIP1, SLFN5, CHIC2, RNF19A, ATP5IF1, RPS3A, SLC38A1, BTG1, SDAD1, ZNF638, CYBC1, CITED2, RPS15, AKIRIN1, TGIF1, EEF1B2, SELPLG, RPS12, CWF19L2, MTERF4, THAP7, TUBA4A, FYN, CLPP, RPS27, PRMT2, SIGIRR, TRAF3IP3, SKAP1, GATA3, U2AF1L4, TSC22D3, SNRNP200, RPL3, REXO2, KDSR, ZFP36, LCK, CAMK4, PRPF38B, LPAR6, PABPC1, KIF2A, SELENOM, TNFAIP8, RASA2, PPP1R10, ANKRD12, TC2N, TOMM7, ICAM2, TXK, ETS1
Column: mmc3.xlsx-Suppl_TableS16_All_CD45__pos_de-V10

Paper: PMC13539160 (part 2 of 3)
